Paper: PMC10266228
Source: Rummagene, which extracts columns of genes from supplementary tables. Genes are given as human symbols even where the study used another organism, and not in the table's order.

Column: Table_8.xlsx-Sheet1-Supplementary_Table_6_The_overlapping_genes_of_differentially_expressed_PTC-related_genes_and_DEGs_in_HT
Caption: Click here for additional data file
Genes (30): ABR AHR ANXA1 APOC1 ARHGDIB BLNK CCND1 CDH6 CKS2 CLDN1 CTSC CYFIP2 EDNRA EMP3 ENTPD1 FXYD5 GABBR2 KDELR3 LAMP5 LPAR5 NPC2 PLP2 PLXNC1 PRDM1 SERPINA1 SPOCK2 SPRY4 TMEM154 TNFRSF21 TOP6BL

Column: Table_8.xlsx-Sheet1-Unnamed_1; DataSheet_2.csv--target
Caption: Click here for additional data file
Genes (21): ADH1B AKR1C2 AKR1C3 ANO5 AOX1 APOD CRYAB CTH DEPTOR FABP4 FGF13 IMPA2 MMRN1 NEB PCOLCE2 RASSF9 SH3BGR SYNM TCEAL2 TGFBR3 TSPAN8

Column: Table_4.xlsx-Sheet1-Supplementary_Table_2_The_detailed_information_of_differentially_expressed_PTC-related_genes_in_GSE33630_dataset
Caption: Click here for additional data file
Genes (628): ABCC3 ABR ABTB3 ADAMTS9 ADGRF5 ADGRL4 ADH1B ADM ADORA1 AGPAT4 AGR2 AGR3 AHNAK2 AHR AIF1L AK1 AKAP12 AKR1C2 AKR1C3 ALDH1A1 ALDH1A3 ALOX15B AMIGO2 ANGPTL1 ANO5 ANXA1 ANXA9 AOX1 APLNR APOC1 APOD APOE AQP1 ARHGAP24 ARHGAP36 ARHGDIB ARMCX3 ART4 ARX ASGR1 ASPNAT ASXL3 ATP2C2 ATP6V0E2 AVPR1A B3GALT2 BBOX1 BCHE BEAN1 BEX1 BHLHE40 BID BLACAT1 BLNK BMAL1 BMP2 BMP8A C16orf89 C19orf33 C1orf116 C8orf88 CA12 CA2 CA4 CAMK2N1 CAPN3 CAPSL CBLN1 CCDC146 CCL20 CCL21 CCN1 CCND1 CD109 CD55 CDADC1 CDC42EP3 CDH16 CDH2 CDH3 CDH6 CDKN1A CDKN2B CEACAM6 CFD CFI CHCHD10 CHI3L1 CHRDL1 CHST2 CITED1 CITED2 CKB CKS2 CLCNKA CLCNKB CLDN1 CLDN10 CLDN16 CLDN8 CLIC3 CLMN CLUL1 COL13A1 COL15A1 COL23A1 COL8A2 COL9A3 COLEC12 COMP CORO1C CORO2A CPNE4 CPXM1 CRABP1 CRLF1 CRYAB CRYBG3 CSGALNACT1 CST6 CTH CTSC CTSH CTTNBP2 CUX2 CWH43 CX3CL1 CXCL14 CXCL8 CYFIP2 CYP1B1 DAPL1 DCN DCSTAMP DDB2 DDIT4 DDX25 DEPTOR DGKI DIO1 DIO2 DIRAS2 DIRAS3 DLG2 DPP10 DPP4 DPP6 DPT DPY19L2 DTX4 DUSP4 DUSP5 DUSP6 DYNLRB2 ECM1 EDNRA EFEMP1 EFHD2 EGR2 ELAPOR1 ELMO1 EMILIN2 EML1 EMP3 ENC1 ENPEP ENPP1 ENTPD1 ENTREP1 ENTREP2 EPHB1 EPS8 ERFE ERO1B ERP27 ESM1 ESRRG ETV4 ETV5 EVA1A EYA2 F5 FABP4 FAM167A FAM20A FAM3B FAS FAXC FBLN1 FBLN2 FBLN5 FBLN7 FBXO15 FCGBP FGF13 FGL2 FHDC1 FHL1 FHL2 FIBIN FJX1 FLRT1 FLRT3 FMOD FN1 FNDC4 FOLR1 FOSB FOXQ1 FREM2 FRMD3 FRMD5 FXYD5 FXYD6 G0S2 GABBR2 GABRB2 GALE GALNT7 GDF10 GGCT GHR GJA4 GJB6 GJC1 GLDC GLDN GLT1D1 GLT8D2 GNA14 GNAI1 GNAL GOLT1A GPM6A GPR83 GRAMD2A GRHL3 GSTM3 GUCY1B1 HAS2 HES4 HES6 HEY2 HGD HIP1 HLF HMGCR HRH1 HS6ST2 HSD17B6 ICAM1 ICAM4 ID3 ID4 IER5 IER5L IFT70A IFTAP IGFBP6 IGFBPL1 IGFL2 IGSF1 IGSF10 IL1RAP IL33 IMPA2 INHBB IP6K3 IPCEF1 IQCJ-SCHIP1 IRX3 ITGA2 ITGA3 ITPR1 IYD JCAD JUN KBTBD11 KCNIP4 KCNJ13 KCNJ2 KCNK2 KCNK5 KCNN4 KCTD16 KDELR3 KHDRBS2 KISS1R KIT KL KLHDC8A KLHL2 KLHL4 KLK10 KLK7 KRT14 KRT15 KRT19 KRT222 KRT80 LAMB3 LAMP5 LCN2 LEMD1 LGALS1 LGALS3 LIFR LINGO2 LIPH LIX1 LMO3 LMOD1 LONRF2 LOXL1 LPAR1 LPAR5 LPL LRATD1 LRG1 LRP1B LRP4 LRRC2 LRRK2 LRRN1 LRRN3 LRRN4CL LTBP1 LURAP1L LY6E LYVE1 MACROD2 MAFB MAMLD1 MCAM MDK MEGF9 MET MFAP2 MFAP4 MFAP5 MFGE8 MIOX MLF1 MLLT11 MMRN1 MPPED2 MPZL2 MRC2 MREG MRO MT1F MT1H MT1M MT1X MTMR11 MUC1 MVP MXRA8 MYEF2 MYH10 MYOC MYZAP NAB2 NAPSA NEB NELL2 NEURL1B NEXN NFE2L3 NGEF NICOL1 NMB NMU NOD1 NOL4 NOX4 NPC2 NPDC1 NR4A3 NRCAM NRIP1 NTS NUPR1 OCA2 ODAM OGDHL OGN OMD OPCML OSR1 OTOS PAIP2B PAPSS2 PASK PAX9 PBX3 PBX4 PCDH17 PCOLCE2 PCP4 PCSK1N PCSK2 PCSK5 PDE10A PDE5A PDLIM3 PDLIM4 PDZK1IP1 PDZRN4 PEG3 PELI1 PGAP4 PHEX PHLDA3 PIWIL1 PKHD1L1 PKNOX2 PLA2G7 PLA2R1 PLAG1 PLAU PLAUR PLD3 PLEKHG1 PLK2 PLLP PLP2 PLPP2 PLSCR4 PLXNC1 PMAIP1 PNP PPARGC1A PRAG1 PRDM1 PRDM16 PRICKLE1 PRIMA1 PRKCQ PRKX PROM1 PROS1 PROX1 PRR15 PRR15L PRSS2 PRSS23 PRTG PRUNE1 PSD3 PTCHD4 PTP4A3 PTPRG PTX3 PWWP3B QPCT RAB23 RAB27A RAP1GAP RASD1 RASD2 RASSF6 RASSF9 RELN RGS17 RGS2 RIOX2 RNF150 RNF24 ROR2 RPS6KA6 RRAS RSPO3 RXRG RYR1 RYR2 S100A11 S100A4 SBSPON SCARA5 SCEL SCG5 SCGB2A1 SCN1B SCN3A SCN3B SCNN1B SCUBE3 SDC4 SDK1 SELENBP1 SEMA3D SERPINA1 SERTM1 SFN SFTPA1 SGCD SGPP2 SH3BGR SH3GL2 SH3RF1 SHISA6 SHROOM4 SIGLEC15 SIPA1L2 SLC16A2 SLC1A1 SLC22A31 SLC24A3 SLC25A15 SLC25A33 SLC26A4 SLC26A7 SLC27A6 SLC34A2 SLC35F2 SLC43A3 SLC47A1 SLC4A4 SLIT1 SLITRK5 SLPI SMAD9 SMOC2 SNX22 SOD3 SORD SOSTDC1 SOX4 SPATA18 SPINT1 SPOCK1 SPOCK2 SPRY1 SPRY4 SPX ST3GAL5 ST6GALNAC5 STEAP2 STEAP4 STING1 STK32A STMN2 STXBP5L SYNC SYNDIG1 SYNM SYTL1 SYTL5 TAFA2 TBC1D2 TBC1D4 TBX22 TCEAL2 TCERG1L TCF7L1 TCIM TCN1 TDRD9 TENM1 TESC TFCP2L1 TFF3 TFPI TGFA TGFBR1 TGFBR3 THRSP THSD7A TIAM1 TIMP1 TLE1 TLR2 TM4SF4 TMC6 TMEM100 TMEM139 TMEM154 TMEM163 TMEM171 TMEM178A TMEM200A TMEM220 TMEM255A TMEM71 TMPRSS4 TMT1B TNC TNFRSF10C TNFRSF11B TNFRSF12A TNFRSF21 TNFSF15 TNIK TOP6BL TPD52L1 TPO TREM1 TRIM36 TRIM58 TRPC5 TSHZ3 TSLP TSPAN5 TSPAN7 TSPAN8 TTC39B TUSC3 UBE2QL1 UGT2B28 UGT8 ULBP2 UPP1 USP18 VASN WASF3 WDR72 WFS1 WIF1 WSCD2 XKRX XPR1 ZBTB16 ZCCHC12 ZFPM2 ZMAT3 ZMAT4 ZNF536

Column: DataSheet_2.csv--source
Caption: Click here for additional data file
Genes (134): AHR AR ARNT ASH2L ATF3 BACH1 BMI1 CDX2 CEBPA CEBPB CEBPD CHD1 CNOT3 CREB1 CREM CTCF CTNNB1 CUX1 DACH1 DMRT1 E2F1 E2F4 EED EGR1 ELF1 ELF5 ELK1 EOMES EP300 ERG ESR1 ESR2 EWSR1 EZH2 FLI1 FOXA2 FOXO3 FOXP1 FOXP2 GATA1 GATA2 GATA3 GATA4 GBX2 GFI1B HNF4A HOXB4 HOXC9 HSF1 JARID2 JUN KDM5B KLF4 LMO2 LYL1 MECOM MITF MTF2 MYBL2 MYC NACC1 NANOG NFE2L2 NFIB NR0B1 NR1H3 NR3C1 NUCKS1 OLIG2 PAX3 PAX6 PBX1 PHC1 PHF8 POU3F2 POU5F1 PPARD PPARG PRDM14 RAD21 RARG RELA REST RNF2 RUNX1 RUNX2 SALL4 SCLY SETDB1 SIN3B SMAD2 SMAD3 SMAD4 SMARCA4 SOX11 SOX17 SOX2 SOX9 SPI1 SREBF1 SREBF2 SRF SRY STAT1 STAT3 STAT4 STAT5A SUZ12 TAF7L TAL1 TBP TBX5 TCF3 TCF4 TCF7 TEAD4 TET1 TFAP2A TFAP2C TFCP2L1 TFEB TP53 TP63 TRIM28 TTF2 WT1 XRN2 YAP1 YY1 ZFP42 ZFX ZIC3 ZNF217 ZNF281

Column: Table_6.xlsx-Sheet1-Supplementary_Table_4_The_detailed_information_of_DEGs_between_HT_and_normal_samples
Caption: Click here for additional data file
Genes (1624): AAGAB AAR2 ABCA2 ABCA5 ABCC4 ABCD2 ABHD11 ABHD14A ABI3BP ABLIM2 ABR ABRA ABTB1 ACADL ACAT1 ACE2 ACER3 ACOT13 ACP2 ACSL1 ACSS2 ACTA1 ACTN2 ACTN3 ACTN4 ACVR2B ACY1 ADA2 ADAM19 ADAM28 ADAMDEC1 ADAMTSL4 ADCY2 ADGRA3 ADGRE2 ADGRF5 ADGRL1 ADGRL3 ADH1A ADH1B ADIPOR2 ADM ADPRHL1 ADSS1 AFAP1L1 AFG3L2 AGA AGER AGT AHCY AHNAK AHR AHSA1 AIF1 AKAP19 AKR1C2 AKR1C3 AKT2 ALAS1 ALDH1L1 ALOX5AP ALPK3 ALYREF AMIGO3 AMOTL1 AMY2A ANAPC15 ANAPC5 ANGPTL1 ANK2 ANK3 ANKRD1 ANKRD12 ANKRD13A ANKRD2 ANKRD22 ANKRD23 ANKRD36 ANKRD36B ANKRD44 ANLN ANO2 ANO5 ANP32A ANPEP ANXA1 ANXA2R AOAH AOX1 AP1S2 AP1S3 APBB1IP APBB3 APEX1 APOBEC3B APOBEC3C APOBEC3D APOBEC3F APOBEC3G APOC1 APOD APPBP2 ARG2 ARHGAP1 ARHGAP10 ARHGAP11A ARHGAP15 ARHGAP18 ARHGAP25 ARHGAP42 ARHGDIB ARHGEF9 ARID1A ARMCX1 ARPC1B ARPC2 ARPP21 ARRB2 ARRDC4 ARSG ART3 ASAP1 ASB11 ASB5 ASNSD1 ASPM ATF3 ATF4 ATF5 ATF7IP ATL2 ATMIN ATP1A2 ATP2A1 ATP2A2 ATP2A3 ATP2C1 ATP5F1A ATP5F1D ATP5F1E ATP5MC1 ATP5MK ATP5PD ATP6V0E2 ATP6V1F ATRAID ATXN7 ATXN7L1 B3GNT9 BAG1 BAK1 BANF1 BANK1 BCL11A BCL11B BCL2A1 BCL6 BEST3 BGN BHMT2 BIN1 BIN2 BIRC3 BLM BLNK BMP2K BNIP3 BRCA1 BRCA2 BRCC3 BRD10 BRF2 BRI3BP BRIP1 BRMS1L BST2 BTG2 BTLA BTN3A1 BTN3A2 BUB1 BUB1B BYSL C10orf71 C11orf24 C11orf71 C11orf96 C16orf54 C16orf89 C18orf21 C19orf53 C1QA C1QB C1QC C22orf39 C2CD5 C2orf15 C3AR1 C4orf33 C4orf46 C9orf85 CA3 CAB39L CACNA1S CACNB3 CACNG6 CAMK1D CAP2 CAPN6 CAPZA2 CARMIL1 CASP8 CASQ1 CASQ2 CASTOR2 CAVIN4 CBL CBLL1 CBX5 CCDC167 CCDC191 CCDC28A CCDC32 CCDC88A CCDC92 CCL18 CCL19 CCL2 CCL28 CCL3 CCL3L3 CCL4 CCL4L2 CCL5 CCN1 CCN2 CCNA2 CCNB2 CCND1 CCND3 CCNE2 CCNH CCNK CCNQ CCR1 CCR4 CCR7 CCT6A CCT7 CD163L1 CD180 CD1C CD1E CD2 CD200 CD22 CD226 CD247 CD27 CD274 CD28 CD36 CD37 CD38 CD3D CD3E CD3G CD4 CD5 CD52 CD53 CD6 CD68 CD72 CD74 CD79A CD80 CD82 CD84 CD86 CD8A CD96 CDC20 CDC26 CDC37 CDC42 CDC42SE1 CDC6 CDH20 CDH6 CDK1 CDK12 CDKN1B CDKN1C CDKN2B CECR2 CELF2 CENPE CENPF CENPK CENPN CEP135 CEP15 CEP170 CEP55 CEP70 CETP CFAP54 CFAP68 CFL1 CFL2 CHGA CHIC2 CHMP1B CHST11 CIITA CIP2A CKM CKS2 CLDN1 CLDN7 CLEC4A CLIP4 CLN6 CLSTN2 CMIP CMKLR1 CMTM3 CMYA5 CNBP CNTRL COL12A1 COMMD6 COQ8A CORO1A COTL1 COX17 COX4I1 COX5B COX6A1 COX6A2 COX8A COXFA4 CP CR2 CREB3L2 CRIM1 CRISPLD1 CRTAM CRY1 CRYAB CSF1R CSF2RA CSF2RB CSNK1A1L CSRP3 CST7 CSTF3 CTH CTSC CTSE CTSF CTSW CUL4A CUTC CX3CR1 CXCL10 CXCL11 CXCL13 CXCL16 CXCL9 CXCR3 CXCR5 CYBB CYFIP2 CYP19A1 CYP4V2 CYSLTR1 CYSLTR2 CYTH4 CYTIP DACT1 DAP DAP3 DCAKD DCUN1D2 DCXR DDIT4L DDRGK1 DDT DDTL DDX3Y DDX50 DENND1B DENND1C DEPP1 DEPTOR DERL3 DES DGKA DHRS7 DHRS7B DHRS7C DICER1 DIO2 DLG2 DLGAP5 DLL4 DMD DMXL2 DNAJA4 DNAJB14 DNAJB4 DNAJC15 DNAJC2 DNMT1 DOCK10 DOCK8 DOP1A DOP1B DPH5 DPH6 DRC9 DSC2 DSN1 DTHD1 DTL DTWD2 DUS2 DUSP10 DUSP26 DUSP7 DVL1 DYNC1LI2 E2F5 EAF2 EBAG9 ECHDC1 ECPAS EDEM1 EDEM2 EDNRA EEF1A2 EEF1AKMT1 EEIG1 EFNA1 EFNA4 EGF EGFLAM EGLN1 EGR1 EGR2 EGR3 EHF EIF1AD EIF1AY EIF4E2 EIF4EBP1 EIPR1 EMB EMC6 EMD EML4 EMP3 ENDOD1 ENO3 ENOPH1 ENPP5 ENTPD1 EPB41L5 EPC1 EPHB2 EPM2A EPSTI1 ERG28 ERV3-1 ESCO2 ETV6 EVI2A EVI2B EVL EXOC7 EXT1 EYA3 EYA4 FABP3 FABP4 FAM110B FAM89A FANCD2 FAXC FBLN7 FBN1 FBP2 FBXL3 FBXO16 FBXO32 FBXO34 FCER1G FCGR1A FCGR2A FCMR FCRL3 FCRL5 FCRLA FDCSP FDXACB1 FEM1A FERMT3 FEZ2 FGA FGD2 FGF13 FHL3 FHL5 FICD FITM1 FKBP11 FKBP3 FKBP4 FLACC1 FLNC FLOT1 FMNL1 FNBP4 FNDC1 FOLR2 FOS FOSB FOXL1 FOXM1 FOXO4 FPR3 FUS FXYD1 FXYD5 FYB1 FYTTD1 GABBR1 GABBR2 GADD45GIP1 GALNT15 GAPT GASK1B GATA3 GBE1 GBP1 GBP3 GBP4 GBP5 GCFC2 GCNT1 GCSAM GDPGP1 GEM GEN1 GFRA2 GGTA1 GIPC2 GIT2 GJA5 GK GKAP1 GLB1L GLIPR1 GLIPR2 GLMP GLRX GLRX3 GM2A GMFG GMNN GNAO1 GNG10 GPAA1 GPC4 GPR132 GPR137B GPR155 GPR171 GPR174 GPR18 GPR183 GPR34 GPR65 GPR82 GPRIN3 GPSM3 GPT2 GPX7 GRAMD1B GRAP2 GRIK4 GRK3 GSN GSTA4 GTF2A1L GTF2A2 GTPBP4 GTSF1 GUF1 GYG1 GYPC GZMA GZMK H2BC12 H2BC14 H2BC3 H2BC9 H3C11 H3C12 H3C2 H4C13 H4C2 H4C3 H4C5 H4C6 HACD4 HADHB HAVCR2 HCFC1 HCST HDHD2 HECTD1 HELLS HERC6 HES3 HFM1 HGSNAT HHEX HIBADH HIF1AN HIGD2A HINT2 HIPK3 HIVEP1 HJV HLA-DMA HLA-DMB HLA-DOA HLA-DOB HLA-DPA1 HLA-DPB1 HLA-DQA1 HLA-DQA2 HLA-DQB1 HLA-DQB2 HLA-DRA HLA-DRB1 HLA-DRB3 HLA-DRB5 HMGCL HMGCS2 HMGN5 HOOK3 HP HPR HPS3 HRC HSD17B14 HSH2D HSP90AA1 HSPA1A HSPA1B HSPA6 HSPB7 HSPH1 HTATSF1 HYPK IARS2 ICAM3 ICOS ID2 IDH3B IDH3G IDI2 IDO1 IER3 IER5 IFFO2 IFI27L2 IFI30 IFI44L IFI6 IFIH1 IFRD1 IFT25 IGBP1 IGF2BP3 IGFBP7 IGSF6 IKBKE IKZF1 IKZF3 IL10RA IL16 IL1RN IL2RA IL2RB IL2RG IL33R IMMP2L IMPA2 INPP5D INSIG2 INSR INTS6L IQGAP2 IQSEC1 IRAG2 ISLR ITGA7 ITGAL ITGAX ITGB2 ITGB7 ITK ITM2C ITSN2 IVD JAGN1 JARID2 JCHAIN JHY JMJD8 JPH1 JPH2 JUNB KBTBD12 KBTBD8 KCNA2 KCNA3 KCNAB2 KCNIP3 KCNJ15 KCNS3 KCTD1 KDELR3 KDM5D KDSR KHDRBS3 KIAA0040 KIF11 KIF18A KIF1C KIF20A KIF20B KIF22 KIF5B KLF10 KLF15 KLF6 KLF7 KLHDC2 KLHL21 KLHL24 KLHL30 KLHL34 KLHL38 KLHL40 KLHL41 KLHL6 KLK9 KLRB1 KLRC4 KLRC4-KLRK1 KLRG1 KMO KNL1 KNOP1 KNTC1 KY KYAT3 KYNU LAIR1 LAMA2 LAMP5 LAPTM5 LAX1 LBP LCK LCP2 LDAF1 LGALS9 LGALS9C LHFPL1 LHFPL6 LILRB1 LILRB4 LMAN2 LMF1 LMF2 LMOD2 LMOD3 LOC101927180 LONRF2 LPAR5 LPIN1 LPL LPXN LRCH2 LRIF1 LRRC37A2 LRRC8C LRRCC1 LRRK1 LRRN3 LSG1 LSM10 LSM12 LSM3 LTBP1 LY6G5B LY9 LY96 LYN LYZ MACROD1 MAGED1 MAGI3 MALL MAMDC2 MAML3 MAN2B1 MAN2B2 MANBAL MANEA MAOA MAP3K20 MAP4K1 MAP7D1 MAP9 MAPK12 MAPK1IP1L MAPK4 MAPT MAST3 MASTL MAT2A MB MBD6 MBNL3 MBOAT1 MCAT MCOLN2 MED24 MED29 METTL5 MFGE8 MFSD2A MGAT4A MICOS10 MIS18BP1 MKI67 MKRN1 MLIP MLLT3 MLYCD MMP12 MMP14 MMP15 MMP9 MMRN1 MNS1 MOB3A MON1B MOXD1 MPEG1 MPHOSPH9 MPV17 MPZL3 MR1 MRFAP1L1 MRGPRF MRPL1 MRPL17 MRPL24 MRPL36 MRPL40 MRPS11 MRPS31 MS4A1 MS4A14 MS4A4A MS4A6A MSH5 MSMO1 MSTO1 MT-ND6 MTHFR MTREX MTURN MUC16 MX2 MYADM MYBL2 MYBPC1 MYBPC2 MYD88 MYF6 MYH1 MYH2 MYH7 MYL1 MYL11 MYL2 MYL3 MYL4 MYL6B MYLK2 MYLK3 MYO18B MYO1G MYO5A MYO9B MYOF MYOG MYOM1 MYOM2 MYOM3 MYOT MYOZ1 MYOZ2 MYPN MYSM1 MZB1 NAA30 NAGK NAMPT NAP1L1 NCAPH NCEH1 NCF4 NCKAP1L NCSTN NDRG3 NDUFA13 NDUFA5 NDUFAF1 NDUFAF3 NDUFB6 NEB NECAP1 NETO2 NFATC2 NFIA NFIL3 NFYB NGRN NHEJ1 NIBAN2 NID2 NIF3L1 NIN NIPAL2 NIT2 NKIRAS1 NLGN4Y NLK NLRC5 NLRP3 NME5 NMRK2 NOAZFP NOD1 NOP16 NOX4 NPC2 NPIPA7 NPIPB5 NPIPB6 NPIPB9 NPL NPTX2 NQO1 NR4A2 NRAP NRAS NREP NSMCE2 NT5E NTAQ1 NTN4 NUDT5 NUF2 NUGGC NUP210 NUP43 NUS1 NUSAP1 OAS1 OAS2 OAS3 OBSCN OGFRL1 OLAH OLFM2 OLFML1 OLR1 OPTN OR2A7 OR4F29 OR52N4 ORAI2 ORMDL2 OSER1 OSTC OTUD6B OTUD7B OXCT1 P2RX7 P2RY10 P2RY13 P2RY14 P2RY8 P4HA1 PACS1 PACSIN3 PAG1 PAGR1 PAPSS2 PARD3 PARL PARP12 PARP15 PARP3 PATL1 PATL2 PBK PCED1B PCGF6 PCK1 PCLO PCNT PCOLCE PCOLCE2 PCSK1 PCSK7 PDCD1LG2 PDCD2L PDE4DIP PDGFC PDHA1 PDHA2 PDIA6 PDK1 PDK4 PEAK1 PEBP1 PEBP4 PEG10 PEX5 PFKM PGA3 PGAM2 PGAP2 PGK1 PGM1 PGM2L1 PHKA1 PHKG1 PHLDA1 PIGB PIGM PIGS PIK3AP1 PIK3C2A PIK3CG PILRA PIM2 PINK1 PLA2G2A PLA2G2D PLAC8 PLBD1 PLCB2 PLCG2 PLCH1 PLCL1 PLEKHG2 PLIN2 PLIN4 PLK1 PLK4 PLN PLP2 PLPP5 PLPP7 PLXDC1 PLXNC1 PM20D2 PMPCB PNKP PNN PNPLA4 POLDIP3 POLG POLR1C POLR2J3 POLR2K POLRMT POM121C POP4 POPDC3 PORCN POU2AF1 POU2F1 PPDPF PPDPFL PPIB PPIC PPID PPIH PPIP5K2 PPP1R10 PPP1R14A PPP1R1A PPP1R27 PPP1R3C PPP1R3F PPP4R2 PRAG1 PRC1 PRDM1 PRELID2 PRELP PRG4 PRKAA2 PRKCA PRKCB PRKRA PROS1 PROSER1 PRPF19 PRR11 PRRC2C PRRG1 PRXL2A PSENEN PSMB4 PSMC1 PSMC3IP PSMC5 PSMD10 PSMD4 PSMD6 PSME2 PTAFR PTBP1 PTCH2 PTGIS PTGR1 PTGS2 PTH PTK2B PTPA PTPN22 PTPN6 PTPRC PYGM PYHIN1 QNG1 RAB18 RAB30 RAB31 RAB7A RABGGTB RAC2 RAD1 RAD21 RAD51B RAD51C RAD9A RARRES1 RASAL3 RASD1 RASGRF2 RASGRP1 RASGRP3 RASL10B RASSF2 RASSF5 RASSF6 RASSF9 RB1CC1 RBBP9 RBFOX1 RBM17 RBM3 RBP4 RBP7 RCC1 RCC1L REL REPS1 RESF1 REXO4 RFC4 RFWD3 RGCC RGS1 RHNO1 RHOBTB3 RHOF RHOH RHOJ RHOQ RIMKLB RIPK2 RMND5A RNF121 RNF126 RNF26 RNF44 RP9 RPAIN RPL21 RPL22 RPL29 RPL36 RPL3L RPL9 RPP21 RPP38 RPS19BP1 RPS27A RPS28 RPS4Y1 RPS6KA1 RPS9 RPUSD4 RRM2B RSAD2 RSL24D1 RUMY2 RUNX2 RUNX3 RYR1 RYR3 SAMD8 SAMD9 SAMD9L SASS6 SAT1 SCAF8 SCD SCD5 SCHIP1 SCIMP SCN7A SCX SDF2 SDHAF2 SEC22C SELENOM SELENOP SELENOW SELL SELPLG SEMA4A SENP1 SEPTIN1 SEPTIN3 SEPTIN6 SERF1B SERF2 SERPINA1 SERPINA3 SERPINB8 SERPINB9 SERTAD2 SERTAD4 SESTD1 SETD7 SFR1 SFRP5 SFXN2 SGCA SGCG SH2D1A SH3BGR SH3BGRL SH3KBP1 SHCBP1 SHISA5 SHTN1 SIGMAR1 SINHCAF SIRPG SIX4 SLA SLA2 SLAMF1 SLAMF6 SLAMF7 SLAMF8 SLC10A7 SLC15A2 SLC16A13 SLC18B1 SLC19A2 SLC22A3 SLC22A5 SLC24A1 SLC25A40 SLC25A45 SLC25A6 SLC2A14 SLC2A4 SLC30A7 SLC31A1 SLC35B1 SLC35B2 SLC35D1 SLC36A2 SLC37A1 SLC41A2 SLC46A3 SLC4A5 SLC50A1 SLC7A11 SLC7A7 SLC9A1 SLCO2A1 SLCO2B1 SLCO4A1 SLFN5 SLIT3 SLN SLPI SMIM14 SMPX SMTNL2 SMYD1 SMYD5 SNAP29 SNCA SNX16 SNX2 SOD1 SOD2 SORBS1 SORL1 SOWAHB SPARCL1 SPEG SPIC SPIDR SPN SPOCK2 SPR SPRY4 SPTB SQSTM1 SRF SRI SRPX2 SRRM1 SRSF11 SRSF4 SRSF8 SRXN1 SSB ST6GAL1 ST6GALNAC2 ST8SIA4 STAC3 STAMBPL1 STARD5 STAT1 STAT4 STBD1 STIL STIP1 STX11 STYX SUCNR1 SULT1A2 SUMF2 SUSD1 SVIL SYNJ2BP-COX16 SYNM SYNPO2L SYNRG SYTL4 SYVN1 TAB3 TACC2 TADA1 TAF7 TAF9B TAGAP TAGLN TAPBP TAPBPL TARP TARS1 TASL TBC1D20 TBCA TBXAS1 TCAP TCEAL1 TCEAL2 TCIRG1 TCP1 TCTN2 TDP1 TDP2 TEAD4 TECR TENT5C TESPA1 TEX30 TFDP1 TFEC TGFB1 TGFBR3 THBS1 THBS2 THBS4 THEMIS THEMIS2 THG1L THNSL1 THTPA THY1 TIGIT TIMP4 TIPARP TIPE3 TLCD4 TLE3 TLL1 TLR3 TLR7 TM6SF1 TM9SF2 TMA7 TMCO1 TMED10 TMED2 TMED4 TMEM106A TMEM141 TMEM14A TMEM154 TMEM156 TMEM165 TMEM175 TMEM179B TMEM203 TMEM209 TMEM219 TMEM223 TMEM229B TMEM248 TMEM254 TMEM256 TMEM259 TMEM38A TMEM45A TMEM50A TMEM63A TMEM9B TMOD4 TMPPE TMSB10 TNFAIP2 TNFAIP3 TNFAIP8 TNFRSF17 TNFRSF21 TNFRSF9 TNFSF13B TNFSF8 TNNC1 TNNC2 TNNI1 TNNI2 TNNT1 TNNT3 TNS4 TOMM70 TOP2A TOP6BL TOX TP53 TPD52 TPGS2 TPM2 TPX2 TRAF3IP3 TRAM2 TRANK1 TRAPPC1 TRAT1 TRDN TRERF1 TRIM14 TRIM33 TRIM54 TRIM59 TRIM63 TRIP10 TRIR TRPS1 TSC2 TSLIG1 TSPAN18 TSPAN3 TSPAN33 TSPAN8 TTC1 TTLL1 TTN TUFM TUG1 TULP4 TXK TXN2 TXNDC5 TXNRD1 TYMS TYROBP U2AF1 UBA7 UBAP1 UBAP2L UBC UBD UBE2B UBE2E1 UBE2F UBE2J1 UBE2M UBE2W UBE4A UBL4A UBL5 UBXN2A UCK2 UCN UCP2 UCP3 UFC1 UGCG UGP2 UNC119B UNC45B UPF3B UQCRH UQCRHL UROD USP11 USP13 USP44 USP53 USP6NL UTP6 UTY VAMP1 VAMP4 VAMP7 VCPIP1 VEGFD VGLL2 VIM VIT VPS25 VPS52 VSIG1 VWF WARS1 WAS WASHC3 WASHC5 WBP11 WDR12 WDR45 WDR75 WDR76 WEE1 WFDC2 WIPF1 XAF1 XCL1 XCR1 XIRP1 XIRP2 YBX3 YWHAB ZBP1 ZBTB20 ZCCHC14 ZCCHC24 ZDBF2 ZEB2 ZFAND1 ZFP36 ZFY ZMAT1 ZNF106 ZNF107 ZNF143 ZNF215 ZNF280B ZNF280C ZNF283 ZNF382 ZNF391 ZNF420 ZNF532 ZNF717 ZNF724 ZNF738 ZNF768 ZNF814 ZNF860 ZNRF2 ZRANB3 ZSWIM1 ZWILCH

Column: Table_11.xls-GSE138198_auc_output-Unnamed_0
Caption: Click here for additional data file
Genes (51): ABR ADH1B AHR AKR1C2 AKR1C3 ANO5 ANXA1 AOX1 APOC1 APOD ARHGDIB BLNK CCND1 CDH6 CKS2 CLDN1 CRYAB CTH CTSC CYFIP2 DEPTOR EDNRA EMP3 ENTPD1 FABP4 FGF13 FXYD5 GABBR2 IMPA2 KDELR3 LAMP5 LPAR5 MMRN1 NEB NPC2 PCOLCE2 PLP2 PLXNC1 PRDM1 RASSF9 SERPINA1 SH3BGR SPOCK2 SPRY4 SYNM TCEAL2 TGFBR3 TMEM154 TNFRSF21 TOP6BL TSPAN8
